Paper: PMC12626421 (part 5 of 8)
Gene lists read by software from the paper's tables and supplementary files (Rummagene). Names were converted to human gene symbols, whatever the organism studied; row order is not kept.

Column: elife-107718-supp1.xlsx-Cl_2_1-symbol
Genes (1789): CC2D1A LRP4 ABCC1 SLC30A2 TENT5D DAPK1 RIC1 CELF2 CCT5 FYN GNAS SPAST ACSS2 ADH5 USP6NL IFT140 PBRM1 EIF5AL1 MIIP DLL1 FEZ1 DAB2IP TKT SF3A1 CEP95 XBP1 DNAJA1 SRSF4 GYG2 UBR3 FERMT2 RPN1 STIP1 NCAPH MTHFD1 PRKAR2A CSDE1 NTAN1 MAP3K12 RSPH9 STK3 PPFIA2 CYB5A RAF1 CA13 UNC13B CFAP43 SCLT1 CCDC88A DYNLT1 TOB2 PDE2A HSPE1 MGST3 TEKT3 CCT4 RUSF1 RPL35A SOD2 SLC4A10 CNNM2 LSM1 CNTN2 MORF4L1 RSPH4A TPGS1 HSPA9 CTNNB1 CYCS ANOS1 IDH2 CAMK2D ALDH3B1 PPP2CA EPN2 HELZ RPS13 SPCS2 PHACTR4 UBL5 BAK1 TRAF6 HK2 UNC5B RAC1 USP7 CELSR1 PELI2 BAP1 EXO1 RBBP7 TMEM184C ATP10B SRPRA SYAP1 CCNQ RASSF8 TBC1D10B GART UBR2 SDHC NPR2 ALDH6A1 RPL27 ABHD18 ADRB2 KIF19 SLMAP DCTN1 COQ5 ZRSR2 CFAP61 DNAJC25 SPCS3 OSBPL9 COPZ1 NF1 TRA2B CFAP53 CFAP95 LIN7B STOM PSMA4 METTL25 SRPRB RPL36 TRIO PKM PRP4K CSNK2B ARIH2 KMT5A AQR CDC42BPA ASF1B TUBB4B CD151 SSR2 RPS3A SYT17 CSK EIF1AX YBX3 TH CC2D2A CFDP1 KAT5 HDAC2 HDLBP PPIB RPL30 GLRA2 RPN2 UBE2N RAB5A ANK3 MYOF PHKB SDHD DNAL1 NOP10 PLAC8L1 CEP120 RSPH14 DNAJA3 MARK3 RPLP1 EPB41 TAGLN3 REV1 PPP2R2A PHTF2 RYK PGLYRP2 MCM6 CDKL1 WDR46 MYH11 RNF123 TTC29 SEC61B ATP6V1E1 KIF3A NRXN1 RPL7 GGT1 PDS5B GNAO1 MYL1 DDX3X LONP1 TSPAN17 MRPS35 PSMD1 CNOT4 GLIPR2 RBM10 MAP3K7 CDK18 ARHGAP8 NAPEPLD NUCLEOLIN SLC4A11 PSD3 KRTCAP2 WASL SETMAR SCGN DYNC1I1 NME8 SPON1 ZNF333 ABCC2 LRGUK MYO15A HIP1 SAXO2 PELO CCAR1 CTSD VWA3B LTA4H DYNC1H1 TEKT2 HERPUD1 VPS29 RERE PCSK1 MADD TM2D2 ASH1L UBAC1 DBNL CFAP184 ETFB DNAI2 SELENOF USP3 RBM22 ACSS3 PDCD4 PSENEN ZDHHC3 CFAP20 DAZAP1 RPL24 YIPF3 SYT11 QPRT CHRNA3 CFAP298 HINFP PSMB1 GNA13 FTCD CCDC39 SELENOW DOHH PDCD11 SPTLC1 SMARCA4 SOAT1 NPR1 FKBP1B ETF1 SMC3 SSR3 PPP3R1 FAF2 PPFIA1 HTR1A IFT74 HMGB2 CBX1 UBE2M UBXN4 SNRPD2 VBP1 RPL27A SSRP1 DIP2C TMEM138 RIBC2 NIPSNAP1 ENPP6 MFAP1 PSMD3 SLU7 ANK2 GTPBP4 MINDY4 RPS19 BANF1 DNAAF4 EIF4A3 DOC2B ABLIM1 CCDC66 ACTN1 SAXO1 ACTB SRGAP3 ST13 AP1S2 EDC4 CFAP161 TTN CHD2 MARCHF5 OGDHL SYNGR2 STK10 PRMT8 DPP6 YPEL5 SAXO4 DNAH3 COPB1 BUD31 EPC1 FZD4 CKAP5 FAF1 PCSK2 FKBP8 SLC20A1 COL4A1 ODC1 SNX32 STK38L E2F4 MEIG1 KCNH7 GSTM4 TBC1D31 CHMP3 EIF4G1 MRAS LARS1 NUCB1 SUZ12 NADSYN1 SELENOT EIF1B PSMC5 BBOF1 SPTAN1 RAB2A SIN3A PAN3 CSNK1A1 SEL1L3 CLTA KCNMA1 MICOS10 TRAM1 MSI2 LRRC27 H4C1 RIMS2 LRRC45 DDX39B C2CD3 COPA CDK12 SPR CPPED1 IFT20 ZMPSTE24 LRBA AARS1 YTHDC1 PTPN23 ARHGDIA LRWD1 OSBPL2 RTN1 CATIP SET SNX27 ZYG11B SPEF2 RPSA MYO1E SLC25A30 TOP2A RPL18A TM9SF4 MYO7A RPS2 CFAP44 MRPS5 CEP131 DPY30 ATP5F1A TMED4 MAP3K4 DUS2 PRPF8 CDV3 LRRC59 AP1M1 RPS10 OMA1 YBX2 SDHA UBE2D2 RSPH1 ARF1 CYLD CCDC170 RPLP0 OFD1 HSPA8 ENO1 SYT9 CAPRIN1 SRPK3 GRIA1 PACRG PLCXD3 GTPBP1 GPR158 CETN3 ATAD1 TAOK1 NCSTN SRP68 TMEM258 ZBED8 AGO1 PLEKHM3 UBE2G2 LMNA TUBA1A CEP83 BEST1 CNOT7 NDRG1 RPL9 SEPHS1 POLA1 KDM5D IQCH RPL8 CBL CACTIN GCC1 TCHP RIGI MAEA SRGAP1 RPL17 USP14 METAP2 PRPF19 MCM5 GRIK3 DDOST TNIK RPL36A PTPRN2 PICK1 LOXHD1 PRMT1 ACTR10 CBX3 EFHC1 CFAP91 EEF1A1 ACADS EFCAB6 RPS14 NME1 ATAD3B RPL11 TPD52L2 MTSS2 A2ML1 HADHA FMR1 RAB11FIP3 ARFGAP2 WDR83OS GRAMD1A SLC25A12 ENPP4 FGFRL1 FZD5 APBA1 ADA IFT56 PCDH11X ACE RAB7A LARP1 MYL12B ARHGAP15 RNF31 UBE2G1 STXBP5 THOC2 GATM ECE2 ILKAP ADSL IGFALS EMC7 EXOC3 SYDE2 CFAP206 ERLIN2 HMCN1 TUT7 CTNNBL1 ZMYND11 RPL13A CCT7 AGO3 EIF4E1B MROH1 SMC1A SMARCAD1 TWF1 SLC60A1 AMT TPM3 CEP162 CTR9 RAN SLC16A12 MFN2 CFAP69 TSPAN11 ENKUR VPS45 HSPD1 YWHAZ SPEN EMC1 GABRG3 SRSF1 WDFY3 RAD50 UTP14A HMG20A ZRANB2 BAZ1B RPS17 GLIPR1 EGFLAM NOTCH2 RRS1 GMIP PRKCA RPL39 ATP6V1G2 PKD1L2 DLD NDUFV1 PNN RPS23 KDM2B BPTF ENTPD1 PFDN6 PRKACA NDUFS4 SNRPC PPFIBP1 ARF5 NDUFAF3 DGKQ DRC11 NCAM1 SNRPD3 SF3B6 TTC21B RBPMS SF3B5 POLR2B MPDZ COPS3 ARL8B ACTG1 AK5 SMDT1 MRPS9 FHAD1 NUBP2 DDX21 CACNA2D2 PDE8A FAM120B TUFM FABP7 TRPA1 RASSF1 KIF3B TNFAIP8 MAPKBP1 UNC80 UBE2V1 NCOA5 ARCN1 CNOT1 C1orf50 YME1L1 COL5A2 CAPN3 CPOX AKAP17A DYRK1A MIEN1 ILK PGK1 UBE2I MAP3K11 CLSTN2 GFM1 MRPS16 PGBD3 KARS1 BTRC PIK3C3 TMEM131 NDUFB5 SMARCB1 TRIP12 TXNRD1 UBE2B TLN1 NUP205 DLG2 SNRPF COASY WDR19 NEO1 CFAP107 MSX1 SNX2 HELZ2 CACNA2D3 TMEM107 CLTC OGT NDUFA8 TEX2 CFAP251 PARP3 SNW1 PSMD12 DDX6 CADPS DPYSL2 ACADVL PBX3 SUGP1 INSR MBLAC1 TPM1 PKD2 ARMC3 H2AC20 CFAP210 CREBBP CEP89 ARFGEF2 SORT1 TOMM40 EIF3F AGBL2 ZNF816 MAN2C1 PLCB4 NICN1 EPB41L2 GPC4 PRPF6 SYN2 WDR49 VPS35 RSRC2 SMG6 ANKRD60 ARPP19 NSD1 ATP5F1B RPL23 FABP3 HPCAL1 PRPF38B FLI1 CFAP46 HNRNPUL1 RBM25 DNLZ CFAP54 RPS15 FKBP15 GRPEL1 ITGA5 SPTBN1 RBX1 IFT81 SEC13 RIIAD1 STRN PSMB4 RCBTB2 NUP210 POLH MANF YTHDF2 MAPK11 DYNC2I1 CTTN BRF1 MTA3 SUCLA2 YIF1B ADAM23 AFG3L2 MRC1 EIF3B GK NEK8 ATP10A RASGRF1 CAV3 RPL22 EIF5B EML1 GLUD1 PTPN4 H3-3A RAB4A ONECUT1 MNAT1 SPCS1 CASP7 TSPOAP1 PKN2 SF3A3 UQCRQ DNAJC2 SDCBP PAK3 NUDC CUL1 CREB3L1 VWA5A SMARCC2 CDK11B DNAAF11 TP63 SCYL2 PCDH1 RBCK1 EPS15L1 TENT4A CFAP263 RAD23A COPS2 DNM1 TBCA XIRP2 DCP1A SOX2 VPS13C TOP1 APEH HSBP1 COPS6 SYP CCDC157 FKBP2 NDUFA12 FLOT1 KPNA4 EIF3E KIF5B UNG WWOX CUX1 FTH1 ATP1A1 SERP2 PIK3R1 CFAP58 MARK2 UCHL5 ODAD2 POGK HNRNPF STK4 RSBN1L MORN5 MOV10L1 NDUFA9 BMS1 FTSJ3 DDX23 DNAH9 MT-CO1 B3GLCT SLC40A1 OLA1 GRIK2 RAD54L2 PPAT CEP128 COPS7B LEMD3 RPS15A GTF3C5 IKBKE APP RPL29 TTLL9 RPL7A MT-CO2 CIMIP7 MYL9 RMND1 CRKL XRRA1 ERP29 KDM1B FAT1 MDH2 PAPSS2 DNAJC3 TPR EMC3 ZNF207 TECR H2AC1 CCDC93 DPYSL5 TDRKH GAPDH TSTD1 KDELR2 GPX4 TXNDC11 CHMP5 FBXW11 IVNS1ABP ZFAND5 VAPA EIF3K BRD3 CWC15 NISCH GNAQ LMF2 BCL7A CEP104 ERLEC1 RPL5 DZANK1 AHCY MAN2A1 MCEE CCDC83 SLC5A7 CDC5L SNX4 ELMOD3 SEPTIN7 DAD1 KLKB1 RPS8 L2HGDH PIWIL1 FAM135A GLIPR1L1 TRAF4 FAM221A CAPSL DNAJC8 DNAH10 GOT1 EFCAB5 LCMT2 SSNA1 ANKRD44 ZFR MACO1 LIN54 FKBP4 NDUFS5 PFDN2 CFAP77 PRXL2B TPI1 STRIP1 NARS1 SIM1 VWA3A CLCA4 CPNE5 TUSC3 PIGT RPL28 KCNH8 TMBIM1 RPL23A PRKCI CNTRL TXN NDUFB8 SPMIP5 GRIN1 MYG1 DNAH2 P4HB OPLAH CYFIP2 IMPDH1 CALU PPP2R1A CLIC4 RPL32 NACA POLR2A EXD2 CLIP1 ASL MAP3K2 ASNSD1 CLXN ATP6V0C CLPTM1 PCK2 NEK7 RABGAP1L SMYD5 SCO1 ACSL3 PA2G4 RPS3 ECT2L TMEM35A ACTR2 RNASEH1 SNRNP200 DYM NAP1L1 CCNT2 ZNFX1 DHX9 TMPRSS9 CHD6 P2RX4 PCCA PTK7 GLG1 PNPLA7 COX4I2 PRKAR1B SEC61G CASZ1 DMD RPL3 PDIA5 FAM81A NAA15 TSPAN9 XPA PGD CBFB TBC1D30 FXR2 EMC10 DOCK9 LASP1 SPG7 SLC15A2 MIMS1 WDR70 DIP2A RAP1B HSPA4L LZIC MIF MORC2 BBS5 HSF1 CNGA3 SLC12A9 CCDC40 ALKBH3 SGSM1 EIF4H WDR47 RPL19 CCDC63 EIF4G3 PPM1A DYNLL1 COL11A1 FAM227B VCP SMARCD1 DYNLRB2 TMPRSS2 EFHC2 HTT SHANK2 RPS16 RCN2 RRM1 TBC1D15 NAA20 MSN TIGD1 DRC7 BBS1 ADARB2 DYNC2H1 EIF3H TBC1D13 MAPK15 MPPED1 SNRNP70 KIF26A CALM2 STXBP1 PTPRS ZNF878 RECQL NAV2 CAPN9 HPGDS CFAP100 RCC1 GPD1 CAMSAP2 TSFM MYCBP ZC3H12C KIF17 DNAAF3 NEMF EIF2S3 PLK1 DNAJC11 CCNL1 CHL1 ROPN1L FNDC3A PKD2L1 DCDC2 SF3B2 PPP1CA MTRFR NCLN ZGPAT AP2A2 FAM47E DRC3 THOC1 AQP4 CHORDC1 NUDT18 SDHB HERC2 ANKRD17 MDH1 CACNB1 ADAM10 CFAP70 SND1 RARS1 IFT122 CCT2 SF3B3 LBR APAF1 POLRMT FGFR1OP2 RPS21 TRPC6 DTNA KHNYN CPLX1 BCL2L1 LUC7L PPIG HCN1 TRAF3 NUDCD1 ACAT1 NALCN MYCBPAP CERK CCDC112 CANX DAXX WDR81 ZNF226 INPP5F TOMM20 UPF3B DNAH7 PRKAB2 HUWE1 PIGP TUBD1 SPAG17 CRYL1 CDC42 FSIP1 STIM1 HEATR5B RNF40 FAXDC2 DST SFSWAP GABARAP OXA1L HSP90B1 STXBP2 GABRB3 OSBP2 CD9 ATP8A1 U2SURP GTF2B TRAPPC11 LIN9 TOMM70 EPB41L3 CCDC57 NEK1 CALR KDM6A MRPS25 NPHP1 KMT2C PRPF38A TMEM222 TTC6 GRIN3A CNOT6 NUB1 RNF217 FANK1 UBB SLC12A5 SYT14 SETD2 KIF6 UBA1 ODAD3 PURA DRC1 BHMT GPCPD1 ELOVL3 PCDH9 CCDC77 RPGRIP1L PRDX3 EDF1 CDC50A CCNK NSA2 CHMP2A API5 ZRANB1 CLK4 NVL HSD17B10 DTHD1 TXNDC9 OTOF MYEF2 GNB4 EIF3M CETN1 NRBP2 RSPH6A STT3A CPSF3 SUPT6H NDUFS1 RILPL1 PRDX2 CCNG2 RPL6 CORO1C RPL31 DVL2 EWSR1 SNTB1 CPNE9 DMXL1 CFAP126 DDX5 CFAP52 RBM39 TTC38 NOP56 PSMD14 QKI MT-ND2 NFX1 IFT172 EIF4G2 FHIP1A DRC2 CD63 NUDCD3 CIMAP2 CFAP57 SRCAP DHX38 COL24A1 RPS12 TRIP11 ZMYM2 CEP112 TEP1 MFSD6 COTL1 TRPT1 TTLL8 CASK KAT2B RPS20 POLG RCN1 LUC7L3 DYNLT4 SART3 FAM32A RPS25 CELF5 TRHDE ACAD9 ZNRD2 SYNE1 RSPH3 DNAH6 PIM1 RBBP5 PHF7 BRD7 CACNA1H PSMD13 BKGD SMC4 DNAJA4 RECQL5 XRN2 HNRNPA2B1 MORN3 RAPGEF4 SLC39A7 FGFR4 CYC1 NFIX DCC NUDT9 TTBK1 DBI COX5A SEC24C DOCK1 DTYMK SDAD1 ABCB4 TRAF5 KHSRP HYPK ASPSCR1 KIF15 ESD DENND5B PTBP1 COA6 UFC1 U2AF2 TENM2 NSF CEP135 PPP1R12B KCNAB2 RAB1A ISCU HM13 AGO2 PSMC4 NOMO2 RPS11 BBS7 ABCA1 RUVBL1 SYK HSP90AA1 OXCT1 DUSP14 TLE3 KDM1A TRMT1L GTF2A2 PIBF1 RPS6KB2 MYO6 USP2 UBE2L3 RPL13 FRYL GLRA3 PI4KA SYMPK ATP5PO LRRC71 CLPX ARMC2 HMGB1 MAPRE1 DYNLT2B HECTD1 CAP1 PTRH2 VDAC2 ACAA2 MAGOHB LETM1 AK9 RPL38 SMARCA5 TXLNA ODAD4 CBR1 DDX46 CHD4 RBSN COG5 USP5 RAB39B TXNRD2 SHANK3 ELAPOR2 NFAT5 RPS4Y1 IQUB FLOT2 ZC2HC1A SSR1 RHOA CNBP FSCN1 SUGT1 SMYD1 ZNF346 PRSS12 LZTFL1 NNT CS DICER1 CHMP4A INPP5A EEF1G KIF1A MRPL12 SEC11C RPL12 UBE2Z SCNN1A DSCAM MAPK10 NIPBL WNK1 MLX SCAP UBR4 UQCC1 IFT57 MYL6B TEKT1 CCDC81 SCAPER CFAP276 GCC2 ACADL RAB8A CIMAP1A RPS9 LHPP ABCG2 MSH4 SLC38A11 AK7 CDIP1 APMAP NAA40 TTC7B NEK11 CAPZA2 ATP6V1A TMED10 TCP1 CNBD2 SLC2A3 MDN1 RPLP2 NOSTRIN DDX4 KIF27 FNBP1L SBF2 UQCRC1 CHAC1 POLR2K AP2M1 DDX1 MACF1 ERC1 LRRFIP2 FAU ROR1 TRIM9 GNAL MBD3 PYGM DNAJC1 SRSF10 EEF1B2 GCN1 FLACC1 SUPT16H DYNLT5 ALG1 C1QTNF3 TAF1 DAGLB CSNK2A1 RPS28 LTN1 RAB3C EIF5A SPAG1 PABPC4 PRDX5 POMGNT1 SMARCA1 MAT2A TTLL7 CDC37 POR FMNL2 SLC30A9 XRCC5 ARHGAP21 DRC10 NEDD8 RACK1 CHRNA4 DRC9 SPATA6 FBN2 MT-ND5 RPL26 WAPL PLCE1 AP3B2 TM2D1 DNAH5 CISD2 ABCE1 SNRPB FARS2 CEP43 CCT6A RANBP10 ACTR3 TMEM14C EIF3I COL11A2 RGS5 SUPT5H NDUFA13 RSPH10B2 RPS5 TPRG1 SEPTIN4 CFL1 ITGA8 GNG12 CXorf58 TOGARAM1 GHITM AK1 LRRC47 NCAPD2 DNAH1 CFAP65 KRR1 EIF3A MLF1 SEC31A HNRNPDL PPEF1 PSMD4 LAMA1 GDI1 DDX17 RPL37A TPT1 BIRC6 MNS1 XRN1 COQ2 MSI1 RBM24 ARL16 STUM DYSF RAC2 SNAP25 SF3A2 RBM18 NPEPPS PPP4R3A CCNY NKX2-2 EIF3C SEPTIN11 RBM8A ERICH6 DNAI4 SARNP RBBP6 CDK5R1 ITGB1 ENY2 TMED7 LRRCC1 RAB28 TSNAXIP1 LARP1B INTS6L TRPM2 TEX9 QDPR SPAG16 AFG1L SRSF6 RALA RUNDC1 CEP290 ATP5MG STK36 BTF3 UQCRFS1 SKI PI16 MAP4K5 DPP3 KIRREL3 RIPOR2 CTPS1 AHCYL2 LYPLA1 TRPM3 PHB1 NME2 EXOSC7 SMAD3 PGM1 UBA52 CROCC GAR1 MT-ND4 TARDBP ATP6V0B SF3B1 TRA2A KDM3A EIF3D SYT1 ADCY9 SEL1L CLSTN1 DNALI1 KLC2 DUSP6 EGR1 GANAB GPATCH1 EIF5 TRAP1 MAP3K3 TUBA1C EPRS1 HACD2 SLC35E1 GPR107 DNAI1 TIMCC RTF1 GPATCH4 TIGD6 TMEM129 PRKCSH METTL14 IWS1 YWHAE PARP2 ATP9B PGM2 NTMT1 SRRT DIRAS2 DHX58 SRP72 RYR2 SART1 ATP5MC2 ATIC MRC2 ERH IPO5 SIDT1 SLC9B2 MIB1 MCC DNAL4 VPS13D PARVB SKP1 RPL21 DNAJB13 MAP3K5 ENKD1 HNRNPL PAK1 HMBS RPL18 IPO7 BCHE BTBD10 ACTN2 EXOC1 PDIA3 NKX2-4 CLUH CCN2 SAP18 CEP78 UNC50 SGTB MORN1 VPS28 AK2 CLK2 SPAG8 HNRNPD VMP1 PCCB HEXB ALDH2 PSMB7 MFN1 DCDC1 RUVBL2 AP3D1 KIF1B CIMIP1 SF1 CCDC191 ELMO2 PCDH11Y HSPA5 SMIM14 UBR5 DNAI3 TEKT4 CSTF2 SARAF MYCBP2 ATP2B3 DRC4 CLASRP CASP6 CFAP157 RAB11A ZDHHC2 SDSL PITPNA GPI PGRMC2 GPC6 MVP KHDRBS2 NUP50 ATP6V1B2 DHX8 CACYBP STOML3 GOT2 GLUL MEIS2 LENG8 PNKP TSGA10 ZCWPW1 TAOK2 BBS2 CHRNA9 DUSP10 DNAJC7 ADD1 CCDC180 SLC6A5 PRELID3B CABCOCO1 C10orf53 CFAP96 CNP GFPT2 GNG7 RPS7 SAR1A RALGAPA1 CHD9 ITSN1 HSPG2 DNA2 DOT1L DPYSL3 BEST2 DESI2 KIAA0513 CHAT TMEM167A VPS4A RBM4 DLAT ACSL4 LRRC56 GRK6 KIF2A INO80 EML6 MKS1 UCHL3 CASP8 AGAP3 SLC46A3 CCDC33 TIA1 DNAAF1 LSM14A AFDN BRAP ERBB4 CPE TMEM50B COPB2 ME1 HYDIN CAV1 CERS2 ARPC5L ATG3 NCOR1 NDUFB9 VDAC1 CLINT1 MPP2 ANAPC4 PRKDC CCDC146 PFDN4 PCK1 GCLM PCDHB10 CHERP WDR86 LIMS1 AGAP1 RMDN1 CFAP45

Column: elife-107718-supp1.xlsx-Cl_3_1-symbol
Genes (2354): CDC42BPA GLRA3 PRKACA BSDC1 PIM1 CFAP107 PSMA2 ZRSR2 CSDE1 DHTKD1 HYDIN MACF1 NME2 EML6 VPS13B PRKAR1B ARID2 CTSV MRPS6 KIF5B DPYD CCNG2 SART3 EML1 DNAJC2 GNG7 SORD ITSN1 PSMD13 HCN1 SPAST CHL1 DRC1 SMC1A COX4I2 SELENOW SRSF1 RPL31 APAF1 XPA CHDH SGSM3 SLC35E1 OSTF1 TSFM TMEM129 TMEM258 MTERF3 CNTN2 CACYBP DVL2 TRIP12 UBE2M GLT1D1 CSNK2A1 SARDH CCDC191 RPL5 MT-CO1 RPL27A CREBBP GTF2A2 CAV3 ZNF333 INSR NFIX DNAI1 STXBP2 TIGD1 AIFM1 C1orf50 UQCC1 POLG PPP4R3A MAPK8IP3 RBM8A AGPAT3 WASHC5 KCNN2 LRRC59 CYC1 EIF5B GRPEL1 YIF1B NUCB1 SNRNP200 KAT5 NEMF FGFR1OP2 METTL3 CHMP5 SF3A3 KIF3A TIMM8A TNFAIP8 TIMM8B GABRG3 GPCPD1 RPS9 SPHK1 CEP162 GPC6 GLRA2 SH3GL3 TEX261 SNX32 SEC61B ACSL3 ATP5F1D PRP4K SLC40A1 ARHGEF10 PCDH11X SRP9 GNAQ RECQL5 NUDCD3 FGFR4 RPS15A HSD17B12 NIM1K USP34 LSM14A FARS2 SF3B6 SKI RNF34 VPS45 CFAP70 SLC6A3 TCF25 KEAP1 GRIA1 GART CAP1 PRPF31 PLD6 TMEM131 LRRC45 OMA1 TIMM13 PCGF3 KRTCAP2 IWS1 APEH UBE2G2 ABCB10 FITM2 LRRCC1 SLC25A12 CBFB TOMM70 NUDC RIMS2 LETM1 GNG12 STXBP1 DDR2 SPCS3 SQSTM1 NME8 METTL25 RUSF1 ACSS3 CLASRP TPT1 TXNRD2 NUB1 ATP6V1B2 MRPS25 EIF1AX STIM1 SPAG17 TTC38 SNRPC TLE3 CXXC1 METTL6 PSMB1 SLC30A9 ANO7 CHMP1A RPL12 DTNA ERP29 ACER3 AGAP1 KLHDC8A SLC8B1 RASSF5 DNAJB8 MYO1D GFM1 NISCH ABCF3 WTIP BKGD NOL10 FKBP4 PDE8A MBOAT2 PIP4P2 NCAPH SMG6 PLCB4 PTPRN2 CCNQ ADD1 AGO3 TAOK2 RAB39B IMPDH1 ARPP19 TRAF4 KPTN KIF15 CFAP52 CERS2 FAM135A PDHB RBSN AK2 NDUFA6 LMNA RPN1 TLN1 UBE2J1 KIF1A TEKT2 ZDHHC2 NUTF2 PRXL2B HNRNPL PGRMC2 PRDX3 PPP2R1A MAPK13 ACSS1 H4C1 WDR86 HSP90B1 GLG1 MPP2 RCBTB2 LANCL2 MRAS COQ2 FTSJ3 ZDHHC3 HSDL2 CASD1 PIK3C3 DNAH9 NRBP2 KPNA4 REV1 RAB5IF YTHDC1 CALML5 CAPZA2 UNC80 IPMK VWA5A YBX3 CCT6A BUD31 HMBS PDZRN4 SEL1L3 WDR82 SLC39A7 HK2 ERC1 RAB3C IMP3 ENTPD1 ARF1 L2HGDH MEIS2 HMGB2 LAMTOR2 CAPZB KRR1 GCC2 LASP1 LYRM2 NDUFS4 TDRD3 DDX4 DNAH1 TXNL1 PSME4 SGSM1 WARS1 HMCN1 MACO1 BTRC NEURL1B PLD3 HADHA DRC7 SOD2 SAP18 MORN3 SYAP1 ATP5F1A DNAH3 MCFD2 RUVBL1 NIPSNAP1 WWOX PSD3 EIF2S2 RPL37A RPS11 HDHD5 BLTP2 POLRMT CDV3 DDX5 DPP7 CAPN5 UBXN4 GAPDH TUFM BCKDHB TBPL1 DNAJC25 DCP1A UBR5 BCKDK FUCA2 RAD54L2 ALDH6A1 PRDX5 SART1 PLCE1 MAP3K3 SDR16C5 TMED7 ANK2 NUP210 CIAO2B CLUH SUGT1 MOGAT2 CSNK1A1 CCDC146 FYN TRAF2 DAB2IP GNA13 AHCY SLMAP GBA2 NXF2 ARF6 METTL17 CHRNA4 KCNIP1 TEX2 IDH2 ARCN1 GTF3C5 ATP11B RPS7 RASSF8 DNAAF4 FAF2 EIF4G3 CBX1 CCDC93 RNF31 RPL36A TMEM33 MYCBP2 HERC2 TRMT1L SSB LAMC1 PSMC3 KLKB1 UQCRQ RBM4 UPF1 TMPRSS2 MRPL12 AFDN PTK2 ZRANB2 PTP4A3 DSTYK MEAF6 SPEF2 ZFR GPN1 SLC6A5 RPL30 COPS2 STK38L SLC47A2 DIMT1 SHANK3 SMARCA5 SMARCC2 SBF2 PRPSAP2 CCDC25 DIP2C VPS18 HERPUD1 USP14 EIF3D ODAD4 MBLAC1 CALU PIEZO2 MRPL17 KCNAB2 ILKAP PDPK1 CLSTN2 GRK6 CTPS1 TMEM87B AK7 ABCC1 OGFOD1 RCC1 UNC50 FAM120B HACL2 NAE1 RBX1 DISP1 VPS41 GSK3B SUPT16H RPS10 MAN2C1 VPS51 RPS19 PHB1 ENPP5 NDUFS5 TM2D1 CALM2 LEMD3 CD9 HSD17B10 DDI2 RAB4A ERP44 HGD BAK1 SLC1A1 MAP3K11 UBE2I CUL1 MAN2A1 SRP68 URM1 UNC13B ZNF317 THOC3 TNPO1 UBE2V1 TMA16 RAB5A RPL9 NUCLEOLIN PITPNA CTTN AGPAT4 RPL6 CDK18 LONP1 STUM MAPK3 ARL8B NCBP1 EIF2AK3 LMAN1 TPM1 FGFR1 GNB4 MOV10L1 INTS3 PBX3 EIF4G2 GAR1 SCX EIF3I CARHSP1 EIF4E1B CLCA1 TAF2 ADARB2 TSPOAP1 SCLT1 RIC1 RPS3A RPIA MMGT1 NDUFV1 RPL35A CCDC57 MMUT ACTR1A ANKDD1B TRAF7 RPS13 PPT1 FNBP1L AAMDC HSP90AA1 DPYSL5 PCDH9 DUSP10 GTF2E1 XRN1 PGM1 ADAM10 DRG2 PLXNB1 B3GLCT DRC10 CNIH1 PPIA PKN2 DAXX ECI2 LBR PAK3 NECAP1 TAF13 NARS1 CELF5 CBX3 COA4 ME1 EPB41L2 PTK7 CIMIP5 CAPN3 SLC25A30 GSTM4 CEP83 EEF1A1 TRPC6 DDX17 SLC38A7 PUM2 RPL32 HYPK ETFDH GRN ST7 ZNF226 PDLIM7 TTC5 ATP5MG RXRA RPL18 DNAJC11 CLIP1 RPS20 RANBP10 RPL3 PCSK1 RPS4Y1 UPB1 PAPOLG TPD52L2 DNM3 EIF3A ATG3 DPM1 RAF1 SEMA5B CSK PAM16 RBM39 MRPS5 NDE1 UFSP2 CD63 VBP1 TRA2A USP2 MFAP1 FZD4 CACNB1 ACE RILPL1 STAM2 AK5 CCDC88A MTSS2 SNX25 DMXL1 NOSIP SPG7 TXNDC11 CHAT PHF5A TENM2 CPD STIP1 UBL5 VAMP3 RPL7A METAP2 BAZ1B GLUD1 NF1 PLPBP PARVB MSI2 NDUFAF3 BROX SRSF4 PDIA5 PRSS12 GPANK1 SGTB GPATCH3 UBE2Z CBS SRGAP3 HECTD1 PSMD1 H2AC1 EPRS1 TSNAXIP1 TADA3 PSMD3 ENPP4 RPL36 SMYD1 UBR3 LRWD1 UBA6 RSPH6A VPS13C EFTUD2 COQ6 PHKB RAD21 DENND5B SDHB ODC1 PTPRS SNX27 CFAP57 HNRNPDL TAOK1 MRPS9 SSR2 DRC11 GGACT TLN2 INTS6L ZFAND5 ELOC TIMM10 RSPH1 SNRPE PRKAR2A KLC2 CHP1 ALG1 DAPK1 DDX23 WDR47 ERH HPRT1 EIF3B ANKRD17 BCL7A TXN2 DNA2 YIPF1 PMPCB ARPC2 HM13 RHBG CCT7 PURA CNPY3 DDRGK1 ETF1 FTCD RPL27 TUSC3 ARFGEF2 RSBN1L PSMD7 MAPKBP1 PPIL4 COL11A1 RABGGTA API5 SF1 SH3KBP1 SLC25A32 MLEC EXOC2 MYO6 TMEM184C MAP4K3 AP2A2 CLIC4 BUB3 STT3A RBBP7 HDAC8 CASP3 RASEF RBPMS EIF4EBP3 NDUFB9 TGFBRAP1 SLC38A11 CHORDC1 TFIP11 TIMM50 CTNNBL1 SUPT6H RPS25 CRKL WNK1 PNPLA7 NDUFS1 ZRANB1 NRXN1 NEK1 ATP6V1C1 PSMB7 ADA NDUFA12 CYLD BTF3 RSU1 PSMD4 KARS1 PCCA DPP3 NDUFA13 CPE CARM1 SAR1A LIN9 RPL21 EXT1 DESI2 DDX6 TOMM20 VAPA DNM1L PLAC8L1 SF3A1 PRKAG1 ADH5 SDHA SEC13 CAMSAP2 PUS1 CACNA2D2 AK9 TPI1 MFN2 PSMD12 CHCHD7 DYSF P4HB RABGGTB DNAJB7 USP32 RSPH4A MIEN1 RTF2 MSN EGFLAM POLR2B SLC28A3 NDUFB8 ABAT GNAL PACRG GLUL STXBP5 UBE2D2 PPP1R12B DDX1 SUPT5H MAP2K6 STOM WASF2 SCAP TUBA1A ARF5 VDAC1 ETS1 DNAJA1 SNRNP27 UBR2 BTBD10 MAX CS TMF1 CDKL1 SF3B1 PCDHGA10 TUT7 CHMP2A MIPEP CATIP SYT14 MARK3 LRRC40 DICER1 CLPX ACSL4 CCT4 TBL1XR1 COASY RASGRF1 DCC FMO1 PCK2 IARS1 PDHX TRIM33 VCP RPUSD2 SLC2A3 NDRG1 GBE1 MAGOHB PPM1A SVOP SLC27A1 SCO1 EIF2S3 TECR MT-ND4 PCSK2 COPG2 TP63 IMPACT CORO1C AP1S2 ARPC1A ZNF207 CAND1 NKX2-4 H3-3A LZTFL1 PELI2 RYK UPF2 ATP6V1D SUCLA2 OSBP2 LRRC47 ABCG2 TEKT4 ANAPC4 TXLNA PKD1L2 TAB1 MYO15A FXR2 EXOC3 MAP1LC3C SLC12A5 ZNRD2 NPC2 RBM18 PHKG1 DDAH1 COPB2 TPGS1 MTOR SNX12 UBB RAB24 CAMK2D MARK2 MAP3K4 USP5 GRM5 ELOVL4 MYO5B SCAPER ARIH2 NVL CDIP1 RPS2 SRP54 AP2M1 FHL2 SET PHF7 SEPTIN4 LENG8 ACTN1 CUL2 GRAMD1B COG1 SERP2 SLC7A1 GCN1 TRHDE LTN1 KHNYN TCHP CASK EWSR1 HTR1A TXNDC15 CHD9 MORC2 NIPBL RPL7 PFDN6 REEP6 PNKP RAP1B SDF2 DGKQ CLCA4 RPLP0 SCGN EIF3H COX5A NOP2 MED21 DCTN1 PSMD14 SRP19 YTHDF2 SUCLG2 HSPD1 CEP131 CRYL1 TDRD9 MSI1 PHACTR4 PELO CFAP58 EIF5 NSD2 CABIN1 NEK7 MRC1 P2RX4 SETD2 SUZ12 ZGPAT NCSTN CNTNAP2 PARP2 KIFBP UBAC1 CEBPZ UMPS FAU SCAMP1 ATP6V1E1 CCNK UNG PCK1 COTL1 DUSP15 GRAMD1A LTA4H CFAP157 MAT1A CLK2 CC2D1A HMG20A IPO7 TTN KMT5A PLCXD3 PSMB3 KIF19 TSPAN17 DST NUBP1 TIA1 PPP6R3 ABHD18 PAK1 FKBP15 ABCA1 CBR1 PPP2R2A BTAF1 OSBPL9 PSMD8 HPCAL1 FLOT1 RAB7A BCL2L1 RARS2 HINT2 MEF2A ARL16 NUDT18 EMG1 DHX58 NWD2 ECE2 HMGB1 SYT1 RAC2 MAPK10 AIP CFAP54 KHSRP ZDHHC17 UROD SMG5 NEO1 TBCA GET4 SPCS2 GORASP2 E2F4 TMEM39A PRPF8 CELF2 DDX21 MIF ACSBG2 UPF3B DPP6 MAP3K7 EP300 HNRNPA2B1 ABLIM1 FMNL2 TTBK1 PLXNB2 TIMCC MYG1 EDC4 SLC25A44 SLC24A5 RARS1 ISCU BRD7 PLBD2 PIGK SPTBN1 HNRNPF AGPAT5 PPME1 DNAJC24 CCDC40 TMEM222 TPK1 PTPN2 FLII MYH11 STEEP1 AGO2 RABGAP1L KMT2C CDC23 KATNA1 SYT11 NEK8 CCDC39 ZNF878 LNX2 MYEF2 LIN37 COG4 EXOSC7 CASP8 LEO1 IMPA2 CAPRIN1 PPIG ATAD3B ANK3 VPS11 SNW1 PIGP SRC PABPC4 DNAJC8 EFR3B PAK1IP1 SF3B3 HELZ2 RPS17 EFHC1 LAMB1 DDX42 NPR2 EEF1G ELAPOR2 RFT1 AK1 WDR24 ZFYVE26 GMFB SHANK2 COQ5 RTRAF RGS3 ALKBH4 GCLM TPR TOB2 CKAP5 MAPK11 HPGDS RHOA DYNLT2B CETN1 TEP1 EFCAB5 RALGAPA1 TMPRSS9 DGCR8 TRAPPC11 PDIA4 THADA ANOS1 TRIP11 GTF3C3 CACTIN MAP2K4 NPEPPS CEP43 MICOS10 AQR DKC1 NUDCD1 MYO7A GNAO1 CCDC124 DNAJC3 POLR2H NBAS CAMK4 THOP1 COL24A1 CCDC170 SPNS1 TSPAN3 GPC4 SEPTIN7 GALNTL6 RCN2 PTBP1 HID1 CTSF PRPF19 SYVN1 ABR CFDP1 PSMA7 CAPN9 PPFIBP1 POLR2A TTI1 LMLN AP3D1 SURF4 WAPL COPS7B PNP MRTO4 ME3 OGDHL KDM5D HUWE1 ATPAF2 CYRIB ZC3H12C EIF3M DNAH5 COPE VPS13D TLCD5 STK3 LARP1B SAXO2 PKM BMS1 STK10 DPYSL2 PPFIA2 SUCO SURF1 SARAF SELENOM DDB1 INPP5A LPCAT1 SMYD5 DYNC1H1 GPAT4 AKIRIN1 SF3A2 PSMC5 EMC3 MTCH2 SDHC MORF4L1 SF3B2 ENO1 NDUFA9 DYRK1A NUBP2 COL5A2 POLH LIG1 PEPD NAA20 ABCC2 PRPF38A BBS2 AP3B2 FNDC3A PLAA PRKAR2B TMED2 CTR9 RNF40 SSR1 MRPL46 TXN RAD50 MCEE SDSL RNF123 PFDN4 AGO1 IFT172 GGT1 MRPS35 NALCN SNTB1 PCCB BRD3 FAN1 RPL39 MROH1 ABCB4 RTN1 EPB41 BSG DNAJB11 NAP1L1 CHMP3 EXD2 GSPT1 DRC2 NAPEPLD EEFSEC EIF3C TCEA2 MYOF YWHAZ SMARCA4 ALPG OSBPL2 EIF4G1 FECH GRIK2 CFAP43 CFAP44 NOTCH2 NLGN4X LIG4 SLC46A3 SLC25A10 CWC15 RPS8 FZR1 BRK1 SYMPK CDC16 CUL3 MRPL47 MYO1E MADD FRG1 GFPT2 DDX39B BOP1 NUDT9 MRPL23 BPTF PLXNA1 DIS3L LRP5 PI16 RPS16 RIBC2 RPL19 HSPG2 APBA1 FUT8 ST13 LIMS1 INO80 ATP1A1 PLOD1 DBNL SSR3 PDS5B CALR COL11A2 NFAT5 PSMB5 NAA40 TMED10 DHX9 MYL12B UNC5A SELENOF RCN1 FRYL PRMT3 GPC5 HSPA5 EIF3F ACTG1 RAB8A HTT BEST3 SMAD3 TBC1D31 LRRC4B MDH2 ANAPC2 FAM227B GOT1 MTA3 ATP5F1B FRMD5 RMDN1 RPGRIP1L AGPS LZIC BIRC6 TEX9 CFAP91 MT-ND2 PGLYRP2 ARHGAP44 COLGALT2 RAB1A SNRK ACAP2 PPIH PC TMEM14C CC2D2A TIGD7 C5orf22 RPL29 DPH7 PLEKHF2 XIRP2 SNRPF PSMC4 CLINT1 SUGP1 CTSB RAB28 CACNA1H DUS2 VWA3A KDM8 NOSTRIN FTH1 HEXB GMPPB VPS35 ATP5PO GLIPR2 PDCD10 DYM PAN3 CDIPT AFG1L SUCLG1 OXR1 PAFAH1B1 CTSC SLC7A11 PCNX1 TRAP1 CFL1 ERLIN2 CPS1 MGAT5 UFL1 WDR81 COA6 SAAL1 SH3BP5L RMND1 CTNNB1 SF3B5 NUP205 DYNLRB2 AK3 ASNSD1 PSMC2 RBL2 OPLAH GRIN1 CHN2 RIGI TRPA1 NNT INPP5F PSMA4 EEF2K MCM5 EPHX4 TMEM143 NPTN DYNLL1 SEC23A NDUFV2 CPOX RBCK1 VPS29 GTPBP1 ARHGAP15 TXNRD1 SLC44A2 MED7 EPC1 CLPTM1 BEST2 OXCT1 SRSF10 NACA ATIC PGBD3 RBBP6 HSPA8 U2AF1 MRPL58 LUC7L3 CROCC MRC2 ATP6V1G2 GLIPR1L1 TMED4 CNTRL LUC7L EHD4 WDR46 RAN LIFR TOP2A SORT1 NFX1 RERE NCK2 ATP6V0B FABP7 STARD3 RPL23 ODAD2 LDB1 SLC60A1 NEDD8 HNF4G MPPED1 PACS1 TPRG1 SRSF6 RPS5 RSPH14 DPYSL3 DNAJC1 SYK OAT SH3GLB1 CHMP1B ASPSCR1 UBE4A LRBA UBA52 CHD6 OSGEPL1 HSBP1 EFHD1 CPT1B SRRT VPS52 CCT5 DHX38 CCNY SLC15A2 GPATCH1 CYB5D1 USP7 SYNGR2 RPL26 SLC4A10 BCAS2 POGK SETMAR CHD4 UBE2G1 ZCWPW1 ELOB KIF3B KCNMA1 RRP1B PMM2 LAMA1 CIMAP1A ITGB1 SMC4 MCCC2 VCL ALDH3B1 ACSS2 WDTC1 NSA2 CASZ1 AARS1 HIP1 IPO5 RRS1 SLC38A9 GYG2 TECPR1 RPS23 LSG1 RPL13A TRA2B GSR SLC17A5 CCDC47 DAO CDC50A RAB8B DNAH7 SELENOO NUDT8 TARDBP PCSK5 PYGM PICK1 MRPL16 EIF4A3 EIF5AL1 RUNDC1 CMC1 DCXR PANK4 TRAF5 ACLY ATP8A1 GTF2F2 ZMYND11 STRIP1 DIP2A TPCN2 SEC11C CNNM2 AGAP3 EPPIN TRIO CFAP45 MED19 OSTM1 NUP50 MYL9 ATP2B3 DNAJA4 FARP2 SPCS1 SPAG1 LDAH YME1L1 HSF1 RALA DCTN3 TM9SF3 SMIM14 UBA1 TENT4A ORAI2 CLTA USP6NL DDX3X VPS26B ARHGAP17 CCDC33 PLEKHM3 CACNA2D3 CXorf58 SLC30A6 ABHD11 CLTC OTUD6A RNF14 CIAPIN1 WDR5 RPS21 ACADL ILK PPEF1 TYMP TTC36 PRKCSH SLC39A1 EIF1B PLK1 MYCBP TRAM1 GTF2B AQP4 XBP1 SRPRB PRKAA2 CHMP6 FBL PLCG1 TSLIG1 SPTAN1 HDAC2 CADPS CPPED1 GABARAP NOAZFP GPX4 EIF3E MARCHF5 HAL NSD1 U2AF2 PSMD2 WDR37 CDK2AP2 PARP3 PKD2 CEP290 KDM6A YIPF3 MTHFD1 AFG3L2 CREB3L1 SPATA18 MANF UBE2B SOAT1 EPB41L3 SNRNP70 EIF3K TCP1 DDX46 STK4 KNDC1 MRPS18C UQCRFS1 MAEA CRYZ SCCPDH COPA ZBED5 ATP5MC2 PORCN GTPBP4 RAB11A ADGRL3 OGT RER1 MECOM NPHP1 RPL23A CNOT6 IFT74 POLR2K CTSD NAA15 RPSA CAV1 LARP1 ATP10B SKP1 EMC10 RBM22 DHRS12 MIMS1 VPS4A ASL RPL24 LCMT2 ACAT1 NSF SPINT3 CFAP210 BHMT TMCO1 ENPP6 CBL MAT2A ONECUT1 JAG1 ESD UBL4A PRC1 CNOT1 CDK5RAP3 SEPHS1 PCDHB10 DUS1L ACTR2 AP1M1 PSMB4 PHTF2 KCTD21 ITPR1 DRC4 GK EIF5A GRAP RTF1 DNLZ LRRK2 ARHGDIA NDUFB5 NCOA5 RPL13 SYN2 BRSK2 UTP14A TDRD5 EMC2 CUL4A OXA1L CD151 AHCYL2 TDRKH UBE2L3 KIF17 RSL24D1 ARHGAP21 NOMO2 PIK3R1 GRIK3 ELOVL3 PRELID3B CFAP100 CCNT2 SCAI GATM TMBIM4 PRMT8 RPLP1 FSCN1 CSNK2B AKAP17A PRPF6 RECQL MVP WDFY3 KDM1A PDE4D FGD6 KIF27 CASP7 TRAF3 SPECC1L TMEM38B RAD23A LPIN3 RPL28 SOX2 MOB3A GPD1 FKBP8 TMEM147 LIN7B MAP3K5 CDC5L RSRC2 OLA1 MRPS16 PRPS1 CFAP53 MTRFR DYNC1I1 ADSL STOML3 HSPA9 CCDC81 SNX2 FKBP1B DHX15 KLC4 CYB5A PTPN4 UBE2S DNAJB1 EMC1 THOC1 MIB1 PWWP2B GPR107 RFC3 DOT1L DNAAF3 DNAH17 TBC1D30 UCHL3 DYNC2H1 DBI ELMO2 SIN3A PSME3 SSH1 FLCN SRPK3 UCHL5 TSG101 FAAH HSPA4L RPS15 VAV2 DOCK9 MOCS2 MAP3K2 DDX24 LRP4 SLU7 ALKBH3 WDR1 RPL11 SEPTIN5 ERLEC1 POLA1 PAICS MDN1 MRPL45 EMC7 FAT1 PCDH1 ERCC4 DSCAM RAC1 BLM CUX1 ACAA2 NOP10 CORO1B XRN2 SEC62 CDK11B SLC25A24 SNRPD3 OSGEP CYTH1 SLC12A9 TBCB SLC35B1 PLA2G15 PCNA GHITM RAB11FIP3 RPS28 PHF10 CYFIP2 KDELR2 KIAA0513 DYNLT4 ARAP2 DNM1 MED23 PDCD4 CCAR1 COPB1 TSTD1 VWA3B TENT5D BRPF1 RYR2 TSGA10 LIN54 TACO1 TSPAN9 CRIPT STX5 TRAF6 FHIP1A OTUD5 CCDC63 TRPM3 SNX4 TXNDC9 FGD4 MSH4 CCNL1 CISD2 ETFB DNAH6 CUBN TBC1D13 TKT PDCD11 NME1 DOCK3 OGFR PPP6C CNKSR3 PAM PBRM1 HACD2 EIF3L COPS3 PPP3R1 DLD EXO1 PI4KA ATP6V1A DTYMK SEL1L GCC1 KCNH7 PIWIL1 HCCS CDC14A EMC4 MYL6B UBTD2 EGR1 CHERP TOGARAM1 COL4A1 PFDN2 ERBB4 VMP1 IFT140 QDPR DMD LRRFIP2 UNC5B KHDRBS2 PDE2A RPS12 RPS3 MAP4K5 UBQLN1 WDR70 SLC39A13 PPP2CA LOXHD1 IVNS1ABP PIGS ACADVL ZMAT4 DYNLT1 RNASEH1 LARS1 RPL17 DNAJA3 CAPSL POR COPS6 ZC2HC1A KDM1B SLC13A3 ASF1B KYAT3 A2ML1 POLR2F TEKT1 CWF19L2 TLL2 LYPLA1 RPL18A ACTR10 DDX41 PCDH11Y TM9SF4 CYB5R3 BLTP3B NUP160 TBC1D15 TBC1D9B TEKT3 DLC1 IGFALS GLRX5 TMEM115 GYG1 SEC61G CELSR1 PGK1 NDUFA10 TENT5C VPS16 ANKRD44 CFAP298 RPS6KB1 NUDCD2 PSAP SYNGR1 PAPSS2 CDK12 UROC1 PRKCI JAGN1 XRCC5 RSPH3 CDC42 SEPTIN11 AMT WDR83OS YBX2 WSB1 RPLP2 TMEM8B PGAM5 TSPAN11 GNAS CELA1 MYL1 YPEL5 ITGA5 NPR1 RIPOR2 COG5 EDF1 MAN2B1 FAM32A UFC1 PITRM1 BRAP USP48 ALG11 MDH1 PGD CNOT4 ENPEP SPTLC1 VDAC2 IQUB ALDH2 ABCE1 TIGD6 MGST3 SEC31A ARL14EP CHD2 DOHH SRP72 TCF4 ARPC3 RPS14 INPP5B EPN2 CTSA PRKDC NCAPD2 EXOSC8 EPS15L1 DHX8 TOP1 PSMA1 GDI1 KIF26A CEP135 KDM2B BRF1 DAZAP1 AP1G1 ATP10A TUBB4B RPS6KB2 TXNDC17 GRIN3A CDC37 CFAP251 NCLN SLC9A2 AP2S1 ZMYM2 CPSF3 QPRT PGGHG TUBA1C MCU PPP1CA TPM3 DCDC2 SSRP1 ACTB RBM10 ADAM23 ARFGAP2 RRM1 PRMT1 LSM1 SIL1 ATP9B NAV2 NCOR1 BAP1 ASH1L CA7 IDH1 RUVBL2 DHODH APMAP NOP56 EEF1B2 DNALI1 STK25 ATAD2B PIGT ABI2 DAD1 PLPP1 FMR1 CNOT7 RACK1 TM9SF1 CHAC1 SEC24C RAB2A NKAP MPC2 WDR49 UBE2N ZNRF1 LMF2 RAE1 ANO1 TPTE2 WASHC3 DNAJB9 GATA4 CPNE5 ADAP1 SNAP25 CALB2 HEATR5B PDCD6 ACTR3 ARHGAP8 BRD4 TRPT1 PGM2 FBXL2 FAF1 MNS1 PA2G4 RPN2 CA13 FAXDC2 MRPL22 ENY2 METTL14 COMMD7 ZMPSTE24 SDHD PKD2L1 IKBKE NDUFA2 ARPC4 NDUFA8 TNIK SMC3 RSPH9 MAPRE1 TFPI2 DOCK1 HELZ SUGCT GPATCH4 DAGLB GANAB CASP6 CFAP206 NDUFAB1 RUNX1 HNRNPUL1 UTP20 GLIPR1 NAA38 SRGAP1 DNAJC7 TMEM167A AGBL2 COL1A2 RPL38 TMEM50B MBD3 PTPRJ RPL8 GOT2 IST1 CDK1 DNAH10 CHMP4A THOC2 DOC2B GPI MT-CO2 AARS2 OTUB1 TOMM40 ODAD3 RNF217 C1QTNF3 DLG2 KDM4A TAF1 CAD ETHE1 SELENOT ZNF346 PLAC8 HNRNPD TRPM2 PRKCA NUP58 YWHAE MFN1 TAGLN3 INHBE MED11 RUNDC3B STK36 SMARCB1 ASAH2 FERMT2 RIIAD1 PRKCE SPEN GPT2 ACOT13 BBS7 CNBP TTC17 KIF1B RGS5 ARPC5L TRMU CEP89 HDLBP BANF1 ALDH7A1 PPP4R2 TGFBI FBN2 PTPN11 NTMT1 ATP6V0C ZNFX1 ZBED8 SRCAP PTPN23 SLC30A2 PFDN5 CSTF2 SENP7 PPIB SMARCA1 EXOC1 CSTF3 CLSTN1 TMUB2 FAH JADE1 SNRPG TH BBOF1 SRPRA STRN RPL22 ZC3H15 MNAT1 MPDZ ISOC1 CAT SYP SND1 PNN VPS28 RBBP5 APP UQCRC1 A1CF SF3B4 SIDT1 SMARCD1 SCFD1 HSPE1 PRPF38B PTRH2 KDM3A OTOF SVIL COPZ1 CCT2 SFSWAP DLAT ACAD9 WASL TMBIM1 SDAD1 UCKL1 EIF4H PPP4C U2SURP SNRPB SNRPD2 DDOST CYCS RBM25 MCAT MTAP FLAD1 SARNP H2AC20 FLOT2 FABP3 MT-ND5 PSENEN PDIA3 PRDX2 MLX SDCBP RIOK2 SLC9B2 DMAC2 SPON1 TMX3 FKBP2 UBR4 CLK4 CANX
